Paper: PMC5083103
Source: Rummagene, which extracts columns of genes from supplementary tables. Genes are given as human symbols even where the study used another organism, and not in the table's order.

Column: 10.1074_M115.055541_mcp.M115.055541-3.xlsx-Supp_Table_S2-Unnamed_1
Caption: Supplemental Data
Genes (114): NID1 H3C15 PLXNB2 CFB MMP1 HBA1 CTSS LILRA3 LCP1 TGFBI PLBD1 HP PLXDC2 FGB PTX3 VCAN CTSZ FLT1 MMP14 PGM2 PLA2G7 CSF1R QPCT ANXA1 MMP9 THBS1 HPX MGAT1 NMI CTSB HLA-A SORL1 FLNA EHD1 KRT9 AGRN ANXA5 NRP2 HSPA5 IL6 ARPC3 IL1RN TF EMILIN2 CTSL LRP1 GNS VIM CES1 ATP1A1 P4HB RAP1B HK1 PLEC MSN HLA-DRA ANPEP MMP19 SEMA4B ITGB2 COLGALT1 CTSG PDIA3 CTSH CD14 B2M HEXB CD109 ITGAL SDCBP SERPINE1 ENO1 SERPINA1 FGG PECAM1 ANXA2 ITGAX CR1 MPO JAML C3 AHNAK IGF2R ENPP2 ITGAM ASAH1 SEMA4A FGA SLC3A2 HEXA SERPINB2 TFRC CHI3L1 CFD RNASET2 GUSB MAN2B1 ADA2 TNFAIP6 ANXA6 KCNAB1 KRT10 TKT STAB1 GNAI2 QSOX1 ELANE SIGLEC14 SERPINA3 S100A9 MVP IL1B LTF ANXA3
